Gene lists read by software from the paper's tables and supplementary files (Rummagene). Names were converted to human gene symbols, whatever the organism studied; row order is not kept.

Genes (7): CACNA1C CACNA1G KCNA4 KCNA5 KCNQ1 SCN10A SCN5A
Column: v1.xml-Table_1-Genes_encodingMajorpore-formingα-subunit

Paper: PMC6136439
